Paper: PMC4287438 (part 2 of 3)
Gene lists read by software from the paper's tables and supplementary files (Rummagene). Names were converted to human gene symbols, whatever the organism studied; row order is not kept.

Column: pgen.1004885.s012.xlsx-2415_sort_HMM7TSS_-_repeat_type-symbol_1
Genes (2221): AAR2, AARS2, ABCA13, ABCA4, ABCB9, ABLIM2, ACAD11, ACAP3, ACBD6, ACER2, ACKR3, ACO1, ACOXL, ACSF3, ACSM6, ACTB, ACTBL2, ACTL7A, ACTN1, ACTN4, ACTR3B, ACY3, ACYP2, ADA, ADAM19, ADAM32, ADARB2, ADCY9, ADGRB2, ADGRD2, ADGRG1, ADGRL2, ADGRL3, ADNP2, ADORA2B, ADPGK, ADRA1D, ADRA2B, ADRA2C, ADRB1, ADRB2, ADSL, AEBP2, AEN, AFAP1L1, AGFG1, AHCTF1, AHCY, AHRR, AKAP6, AKNAD1, AKR1A1, AKT2, ALCAM, ALDH1A3, ALDH3A1, ALK, ALOX5, ALS2CL, AMER2, AMER3, AMOTL2, AMZ1, AMZ2, ANGPT4, ANK1, ANK2, ANK3, ANKDD1A, ANKEF1, ANKFN1, ANKFY1, ANKH, ANKRA2, ANKRD1, ANKRD11, ANKRD20A1, ANKRD33B, ANKRD40, ANKRD40CL, ANKRD44, ANKRD46, ANKRD50, ANKRD52, ANKS6, ANO3, ANO6, ANO9, ANTXR1, ANXA1, ANXA10, ANXA2R, AP3S2, APAF1, APBB1IP, APBB2, APC2, APCDD1, APCDD1L, API5, APOB, APOBEC3C, APOBEC3H, ARAP1, ARAP2, ARC, AREG, ARHGAP10, ARHGAP17, ARHGAP22, ARHGAP25, ARHGAP26, ARHGEF1, ARHGEF12, ARHGEF19, ARHGEF3, ARHGEF4, ARID1A, ARID1B, ARID3A, ARID5B, ARL2, ARL4A, ARL8B, ARMC2, ARMH3, ARNT2, ARRDC2, ARVCF, ASAP1, ASB1, ASB3, ASCC1, ASCC3, ASCL4, ASH1L, ASIC2, ASTN2, ASXL3, ATF3, ATF7IP2, ATG4A, ATL1, ATL2, ATN1, ATP12A, ATP1B1, ATP2A1, ATP2A2, ATP2B2, ATP5IF1, ATP5MF, ATP5MJ, ATP6V0A4, ATP6V1B1, ATP6V1H, ATP9A, ATXN2L, ATXN3, AUH, AURKAIP1, AUTS2, AVP, AVPR1A, AXIN2, AXL, AZIN1, B3GALT2, B4GALT6, B4GALT7, BABAM2, BACE2, BACH1, BAK1, BAX, BAZ1A, BAZ2A, BBC3, BBS2, BBS9, BCAS3, BCAS4, BCKDHB, BCL11A, BCL11B, BCL2, BCL2A1, BCL2L1, BCL2L14, BCL3, BCL7A, BCOR, BDH1, BEND3, BET1, BHLHE40, BICD1, BICDL1, BIRC3, BLOC1S2, BLVRA, BMP4, BMP7, BNC2, BNIP1, BNIP2, BNIP3, BNIP5, BOD1L1, BPNT2, BRAF, BRMS1L, BTG1, BTG2, BTG3, BTN3A2, BTNL3, BUD13, C10orf71, C11orf16, C11orf24, C12orf42, C14orf180, C16orf54, C16orf82, C17orf100, C17orf67, C19orf47, C1QTNF12, C1orf94, C2CD4B, C5orf15, C5orf22, C6orf58, C8orf34, C9orf50, C9orf72, C9orf85, CA10, CA5A, CAB39, CABLES1, CACNA1D, CACNA1E, CACNA2D3, CACNA2D4, CACNG2, CACNG3, CADM2, CALD1, CALM1, CALM2, CALM3, CALML6, CALN1, CALR, CAMK2B, CAMK2D, CAMK2G, CAMP, CAMSAP1, CAMTA1, CAPN2, CAPN9, CAPRIN1, CARMIL1, CARNMT1, CARTPT, CASK, CATSPERD, CBFA2T2, CBFA2T3, CBLN1, CBR4, CBS, CBX2, CBX5, CCBE1, CCDC13, CCDC15, CCDC158, CCDC167, CCDC170, CCDC18, CCDC185, CCDC196, CCDC34, CCDC59, CCDC60, CCDC85A, CCDC88A, CCDC88C, CCDC90B, CCDC97, CCL1, CCL27, CCM2, CCN6, CCND1, CCNG1, CCNG2, CCNK, CCNL1, CCP110, CCR7, CCSER2, CCT4, CD2, CD274, CD300LG, CD38, CD5, CD58, CD70, CD83, CD86, CD9, CD93, CD96, CDC14C, CDC16, CDC42, CDC42EP3, CDC5L, CDC7, CDCA7, CDH3, CDH8, CDH9, CDK1, CDK2AP1, CDKAL1, CDKN1A, CDYL, CEACAM21, CEBPB, CEL, CELF2, CEMP1, CEP120, CEP250, CEP57L1, CEP68, CEP85L, CERS4, CERS6, CFAP144, CFAP20DC, CFAP299, CFAP54, CFL1, CFTR, CGB7, CHAMP1, CHAT, CHD2, CHD6, CHD9, CHI3L2, CHIT1, CHL1, CHMP6, CHRNA3, CHRNA6, CHST11, CHST14, CHST15, CHST2, CHST6, CIBAR2, CIC, CIMAP3, CITED2, CITED4, CKM, CLBA1, CLDN1, CLDN10, CLDN14, CLDN23, CLEC16A, CLEC18B, CLEC3A, CLIC6, CLIP2, CLMN, CLP1, CLRN3, CLTC, CMAS, CMBL, CMIP, CMTM7, CMTR1, CNFN, CNOT2, CNTN1, CNTN5, CNTNAP2, COA1, COG2, COIL, COL13A1, COL4A1, COL5A1, COL9A2, COL9A3, COMMD1, COMMD10, COMMD2, COPS7B, CORO6, CPEB2, CPEB4, CPLX2, CPPED1, CPSF1, CPSF4, CPSF4L, CR1L, CRCP, CREG1, CRMP1, CROCC, CRYGS, CSF1, CSF2, CSK, CSMD1, CSNK1E, CSPG4, CST7, CTBP2, CTBS, CTIF, CTNNB1, CTNND1, CTNND2, CTPS1, CTTNBP2NL, CUEDC1, CUL1, CUL9, CUX2, CXCL12, CXCL13, CXCR2, CXCR4, CYB561A3, CYFIP2, CYLD, CYP11A1, CYP26A1, CYP26B1, CYP3A4, CYP3A7, CYP4F2, CYP4F3, CYRIA, CYTH4, CYTL1, CYYR1, DAB1, DACH1, DACT1, DAD1, DAPK1, DAPL1, DCAF17, DCAF5, DCAKD, DCC, DCLRE1B, DCN, DCP1A, DCP1B, DCPS, DCUN1D3, DCXR, DDB2, DDHD2, DDIT4, DDO, DDR1, DDX1, DDX51, DDX55, DDX59, DEDD2, DEGS2, DENND1A, DENND2D, DEPDC1, DEPP1, DERA, DESI2, DGCR6L, DGKG, DGKZ, DHRS2, DHRS3, DHRS7, DHX35, DIAPH1, DIPK2A, DISP3, DLEU7, DLG1, DLG2, DLG5, DLGAP1, DLGAP5, DMAP1, DMD, DMRT3, DMTN, DNAH17, DNAJB2, DNAJB6, DNAJC11, DNAJC25, DNAJC5G, DNMT3A, DNMT3B, DPEP1, DPEP2, DPH7, DPY19L4, DR1, DRAM1, DRAP1, DRC11, DRD1, DRG2, DSCAML1, DSE, DST, DSTYK, DTHD1, DTWD1, DTWD2, DTX4, DUS1L, DUS2, DUSP11, DYNC1H1, DYTN, E2F7, EBI3, ECE1, ECI2, EDA2R, EDAR, EDC4, EDDM3A, EDEM3, EDN1, EDN2, EEA1, EED, EEF2KMT, EEIG1, EEPD1, EFCAB10, EFCAB5, EFNA1, EFNA5, EGFL7, EGFLAM, EHF, EHMT1, EIF2AK4, EIF2B3, EIF3H, EIF4E2, EIF5, EIF5B, ELAC1, ELAVL3, ELF3, ELFN1, ELFN2, ELMO1, EMILIN3, EML2, EN2, ENC1, ENPP6, EP300, EPC1, EPHA2, EPHB2, EPHB3, EPHB4, EPM2AIP1, EPPK1, EPS8, EPS8L2, ERCC4, ERCC6L2, ERMP1, ESPNL, ESR1, ESRP1, ESRRB, ESYT2, ETNK1, ETS2, ETV3, ETV5, ETV6, ETV7, EVC, EXD3, EXOC2, EXTL3, EZH2, FABP5, FABP6, FADS1, FAF1, FAH, FAM107B, FAM110B, FAM114A2, FAM133A, FAM135B, FAM13C, FAM162A, FAM169A, FAM170A, FAM174B, FAM177B, FAM181B, FAM20A, FAM20B, FAM3A, FAM3C, FANCC, FANCI, FAR1, FARP2, FARS2, FAS, FAT2, FBLN1, FBLN2, FBXL15, FBXO22, FBXO34, FBXO47, FBXO8, FBXW7, FCAMR, FCER2, FCHO2, FCHSD2, FCMR, FCN1, FDXR, FER1L6, FERD3L, FERMT1, FFAR1, FGD3, FGF13, FGF2, FGF9, FGFR2, FGFR3, FGR, FHIT, FHL2, FIGN, FLI1, FLNA, FLOT1, FMN1, FMOD, FMR1NB, FNDC1, FNTB, FOSL1, FOXB1, FOXC1, FOXJ1, FOXK1, FOXK2, FOXN3, FRA10AC1, FREM2, FRMD4A, FRMD8, FRMPD2, FRY, FSHB, FST, FTH1, FUCA1, FUT9, FXYD2, FZD8, GAA, GAB1, GAB2, GABBR2, GADD45A, GADD45B, GADD45G, GADL1, GALNT11, GALNT14, GALNT16, GALNT17, GALNT18, GALNTL6, GAREM2, GARNL3, GAS6, GAS7, GASK1B, GATD3, GBE1, GCC2, GCLC, GCNT3, GCSAM, GDF15, GDF6, GDNF, GDPD5, GFRA2, GGACT, GHITM, GHRHR, GIGYF1, GIMAP6, GIT1, GJB6, GJD2, GJD3, GLI2, GLI3, GLIS2, GLOD4, GLRA1, GLS2, GML, GMPR, GNA11, GNA15, GNAI1, GNAI2, GNAQ, GNAT3, GNB1L, GNE, GNG12, GNG2, GNS, GOLGB1, GOLIM4, GORASP2, GOT2, GPBP1, GPC1, GPC3, GPC6, GPD2, GPHN, GPR12, GPR132, GPR150, GPR26, GPR39, GPR87, GPX1, GPX7, GRB10, GREB1, GRHL3, GRIA1, GRIK3, GRIN1, GRM8, GRN, GRP, GRSF1, GSE1, GSG1L, GSK3B, GSN, GSPT1, GTF2I, GTF3C3, GUCA2B, GUCY2C, H1-1, H2BC11, H4C13, H4C16, H4C2, H4C3, HAAO, HAO2, HCRTR1, HDAC11, HDAC9, HDDC3, HDGFL1, HEATR5B, HERC5, HERPUD1, HES1, HES2, HGF, HGFAC, HHAT, HHIPL2, HIKESHI, HIPK2, HIVEP1, HIVEP3, HLA-B, HLA-DOB, HLF, HMCN1, HMGA2, HNRNPA3, HNRNPUL1, HOMER3, HPSE2, HRAS, HROB, HS1BP3, HS3ST1, HS3ST4, HS6ST2, HSD17B12, HSD17B3, HSDL2, HSF1, HSP90AB1, HSPA4L, HSPB3, HSPG2, HTR2C, HTR5A, HTRA1, HTT, HYDIN, HYOU1, ICA1, ICAM4, ICE1, ICOS, ID1, ID2, ID3, ID4, IER3, IER5, IFNG, IFNGR2, IFT38, IFT54, IGBP1, IGF1, IGF1R, IGFL3, IGHMBP2, IKBKE, IKZF1, IL10RA, IL12RB1, IL17RD, IL1A, IL1B, IL20RB, IL21R, IL23R, IL33, IL6, IL6R, IL7, INKA2, INO80, INO80D, INPP1, INPP5A, INPP5B, INSR, INTS1, INTS12, INTS15, INTS5, IP6K3, IRAG2, IRAK1BP1, IRAK2, IRF2BP2, IRF2BPL, ISM1, ISX, ITFG1, ITGAM, ITGB6, ITLN2, ITM2A, ITPKB, ITPKC, ITPR2, ITPRID1, ITSN2, JADE1, JADE3, JAG1, JARID2, JMJD4, JRK, JUNB, JUND, KALRN, KAT2B, KAT6A, KBTBD6, KCMF1, KCNC2, KCNC4, KCND2, KCNE4, KCNH2, KCNJ11, KCNJ12, KCNJ6, KCNK18, KCNK2, KCNMA1, KCNN3, KCNN4, KCNQ1, KCTD1, KCTD12, KCTD16, KDM1A, KDM4C, KDM6A, KDM8, KDR, KIAA0825, KIAA1217, KIAA1549L, KIAA1671, KIF20B, KIF26A, KIF26B, KIF2A, KIF5C, KITLG, KLF12, KLF13, KLF3, KLF4, KLHDC7A, KLHL12, KLHL18, KLHL29, KLHL30, KLHL38, KLK1, KMT2A, KMT5B, KPNA1, KRABD3, KREMEN1, KRT17, KRT80, KRT83, KRTAP10-6, KRTAP10-7, KSR1, KYNU, LALBA, LAMC2, LAMC3, LAMP1, LAMTOR2, LARS2, LBX1, LCA5, LCE1B, LCE1E, LCE5A, LCN15, LCOR, LCT, LDB1, LDLRAD4, LFNG, LGALS7, LGI1, LGR6, LGTN, LHFPL2, LHPP, LIF, LIMD2, LIMK2, LIMS1, LIPA, LITAF, LLPH, LMNA, LNPEP, LONP2, LOXHD1, LPCAT3, LRATD1, LRATD2, LRFN2, LRIG3, LRP12, LRP2, LRP5, LRP8, LRRC28, LRRC37A3, LRRC59, LRRFIP2, LRRN1, LRRN3, LRRTM1, LSMEM1, LSP1, LUC7L2, LY6H, LYPLA1, LYST, LZTS1, M6PR, MACC1, MACF1, MACROD2, MAD1L1, MAF, MAGEB6, MAGI2, MAML3, MAN1C1, MAN2A1, MANBA, MANEA, MAP10, MAP2K3, MAP2K6, MAP3K10, MAP3K14, MAP3K20, MAP3K5, MAP3K7, MAP4K4, MAPK10, MAPK12, MAPK1IP1L, MAPK6, MAPK8IP3, MAPKBP1, MARCKS, MARK1, MARVELD1, MAST4, MAT2B, MATN1, MBD6, MBL2, MBOAT1, MBP, MBTPS2, MCAT, MCHR1, MCHR2, MCM4, MCM5, MCOLN2, MCPH1, MDFI, MDM2, MDM4, ME3, MED13, MED23, MED4, MED9, MEGF6, MELTF, METRNL, METTL15, METTL21C, METTL22, METTL27, METTL5, MEX3B, MFAP3L, MFSD11, MFSD2A, MFSD6, MFSD6L, MGAT1, MGAT3, MGAT5, MGRN1, MGST3, MICAL2, MICALL1, MICALL2, MICB, MID1, MIER1, MIER2, MINK1, MIS18BP1, MIXL1, MKLN1, MKNK2, MKRN2, MKRN3, MLEC, MLH1, MLLT3, MMP14, MMUT, MNAT1, MOB3A, MOB3B, MOCS2, MOV10, MOV10L1, MOXD1, MPHOSPH10, MPRIP, MR1, MRC2, MROH2B, MRPL1, MRPL27, MRPL39, MRPL4, MRPL44, MRPL51, MRPL58, MRPS15, MRPS23, MRTFA, MS4A13, MSGN1, MSH6, MSI2, MSX2, MTA2, MTAP, MTCL2, MTERF4, MTF2, MTHFD1L, MTPAP, MTURN, MTX2, MTX3, MUC12, MUC2, MUC6, MX1, MYBL1, MYC, MYH10, MYH13, MYL12B, MYL5, MYLK, MYNN, MYO16, MYO1A, MYO3B, MYO5A, MYRIP, MYT1, N4BP1, N4BP2L1, NAALADL2, NAB2, NACC2, NANOS1, NAPA, NAPG, NARS1, NAV1, NAV2, NAV3, NBPF1, NBPF3, NCALD, NCAM1, NCBP3, NCF4, NCK2, NCKAP5, NCOA2, NCOA3, NCOR2, NCR3LG1, NDST4, NDUFAF1, NDUFAF5, NDUFS7, NDUFV2, NECAP2, NECTIN1, NECTIN3, NEDD4L, NEFH, NEGR1, NEK8, NELFB, NEO1, NEURL1B, NFAM1, NFASC, NFATC2, NFE2L2, NFIB, NFKB2, NFKBIA, NFX1, NGF, NHLH2, NHLRC1, NHLRC3, NHS, NIN, NIPA1, NKAIN1, NKAIN4, NKPD1, NKX2-2, NLGN1, NLRC3, NME1, NME7, NMNAT3, NMT2, NMUR2, NOC4L, NOL9, NOPCHAP1, NOS2, NOTCH1, NPL, NPNT, NR1H3, NR2F6, NR5A2, NRG3, NRN1, NRP1, NRP2, NRXN1, NRXN3, NSFL1C, NSG2, NSMCE2, NSMCE3, NT5M, NTM, NTN3, NTPCR, NTRK3, NUAK1, NUCKS1, NUDT15, NUDT4, NUF2, NUP214, NUP54, NUPR1, NUS1, NXNL1, NXNL2, NYAP1, NYAP2, OC90, ODC1, OGDH, OGFOD3, OPRM1, OR1N2, OR4C6, OR52K2, OR5K1, OR9A4, OR9K2, ORAI3, ORMDL3, OSBP, OSBP2, OSBPL3, OSBPL8, OSBPL9, OSR1, OTP, OTUD7B, OTULIN, P2RY2, P2RY6, P3H2, PABIR2, PACS1, PACS2, PADI4, PAFAH1B1, PAFAH2, PAK4, PAK6, PALB2, PARD3B, PARD6G, PARK7, PARM1, PARP1, PARP14, PASD1, PAX5, PC, PCARE, PCDH10, PCDH7, PCDHGC5, PCID2, PCMTD1, PCNA, PCNP, PCNX1, PCNX2, PCSK2, PDCD1LG2, PDCD6IP, PDE4B, PDE4C, PDE4D, PDGFC, PDGFRB, PDP2, PDSS2, PDXK, PEA15, PEBP4, PER2, PERP, PEX3, PEX5L, PFKL, PGAM2, PGF, PGPEP1, PHACTR4, PHF12, PHF14, PHF2, PHF20, PHLDA1, PHLDA3, PHOSPHO1, PHPT1, PIAS2, PID1, PIDD1, PIGL, PIK3AP1, PIK3C2A, PIK3CD, PIK3IP1, PIK3R1, PIKFYVE, PINX1, PIP5K1B, PITX2, PJA2, PKD1L2, PKDCC, PKM, PKN2, PLA2G2F, PLA2G4A, PLA2G7, PLAAT4, PLAC8, PLAGL2, PLCG2, PLCL1, PLCL2, PLD6, PLEK, PLEKHF1, PLEKHG1, PLEKHG3, PLEKHG7, PLET1, PLK2, PLK3, PLLP, PLPP3, PLPP4, PLSCR5, PLXNA1, PLXNA2, PLXNA4, PLXNB1, PLXNB2, PMAIP1, PNKD, PNN, PODXL, POLH, POLL, PON3, POPDC2, POR, POU2AF1, POU2AF2, POU2F2, POU3F1, POU5F1B, PPA2, PPARGC1B, PPCDC, PPDPFL, PPIAL4G, PPL, PPM1D, PPP1R26, PPP1R2C, PPP1R3E, PPP2R3A, PRAC1, PRAG1, PRAM1, PRDM2, PRDX1, PRDX5, PRELID2, PREP, PRIM2, PRKAB1, PRKAB2, PRKAG2, PRKCB, PRKCD, PRKCE, PRKD2, PRKX, PRMT3, PRMT7, PRMT8, PRMT9, PRNP, PRODH, PROM1, PRPF40A, PRPH, PRR5, PRSS12, PRSS55, PSAP, PSAT1, PSD2, PSKH1, PSMA6, PSMD7, PSMD9, PSMF1, PTBP3, PTCD1, PTEN, PTER, PTGFRN, PTGIS, PTGR3, PTGS2, PTH2R, PTK2B, PTK7, PTMA, PTMS, PTP4A1, PTPN1, PTPN12, PTPN14, PTPN18, PTPRD, PTPRE, PTPRF, PTPRM, PTPRS, PTPRU, PUDP, PUM1, PURB, PXK, PXT1, QKI, QRFP, QSOX2, QTMAN, R3HCC1, RAB10, RAB11FIP4, RAB38, RAB3GAP2, RABGGTA, RAD51B, RAD51C, RAF1, RAI1, RALBP1, RALGAPA2, RALGDS, RAMP3, RANBP10, RANBP3L, RANBP6, RAP1GAP2, RAP2B, RAPGEF1, RAPGEFL1, RARB, RASA1, RASAL2, RASGRF1, RASL11A, RBBP5, RBFOX3, RBL2, RBM14, RBM18, RBM19, RBM33, RBM43, RBPJ, RCAN1, RCBTB2, RCC2, RCCD1, RCN1, RCSD1, RDX, RECK, REEP4, RERE, REV3L, RFC3, RFLNA, RFTN1, RFX3, RFX7, RFXANK, RGL1, RGMA, RGMB, RGS12, RGS16, RGS18, RGS2, RGS20, RGS6, RGS8, RHEX, RHOBTB2, RHOC, RHOD, RHOF, RHOH, RHOT2, RILPL1, RIN1, RIOK3, RIPOR1, RIPOR2, RMC1, RMDN2, RNASE1, RND3, RNF111, RNF144B, RNF17, RNF187, RNF19B, RNF216, RNF6, RNF7, RNLS, ROR2, RORA, RP1, RPAP3, RPL12, RPL18, RPL37A, RPL38, RPL5, RPLP2, RPS19, RPS19BP1, RPS20, RPS27L, RPS3A, RPS6KA1, RPS6KB2, RPS7, RPTN, RPTOR, RPUSD4, RRAD, RRAGA, RRM1, RRM2B, RRP1, RRP12, RSBN1L, RSRC1, RTEL1, RTL5, RTN4IP1, RTP1, RTP5, RTTN, RUNX1, RUNX3, RUSF1, RUVBL1, RXRA, RYBP, S100A6, S1PR1, S1PR4, SAC3D1, SACK1F, SACS, SALL4, SAMD4A, SAR1B, SATB1, SAXO6, SBF1, SBF2, SBSPON, SCAF11, SCAI, SCAMP1, SCAND1, SCARA3, SCHIP1, SCIN, SCMH1, SCN4B, SCP2D1, SDC1, SDHAF3, SDK2, SEC11C, SEL1L2, SELPLG, SEMA3E, SEMA4B, SEMA4D, SEMA5B, SEMA6A, SENP6, SERPINB11, SERPINE1, SERTAD1, SERTAD2, SESN1, SESN2, SESN3, SETBP1, SETMAR, SF3A3, SFSWAP, SFT2D1, SFXN2, SFXN5, SGCD, SGK1, SGMS1, SGPP1, SH2B2, SH2D4B, SH3BP2, SH3GL1, SH3GL2, SH3PXD2B, SH3TC1, SHANK2, SHC3, SHCBP1L, SHISA3, SHROOM3, SIGLEC14, SIKE1, SIL1, SIPA1L1, SIPA1L3, SIRPA, SKA3, SKAP2, SKI, SLC10A2, SLC12A4, SLC12A7, SLC16A1, SLC16A10, SLC16A7, SLC17A9, SLC19A1, SLC1A4, SLC20A1, SLC20A2, SLC24A5, SLC25A13, SLC25A21, SLC25A40, SLC25A45, SLC25A47, SLC25A51, SLC27A5, SLC28A1, SLC28A3, SLC2A12, SLC2A13, SLC2A2, SLC30A10, SLC33A1, SLC34A2, SLC35A3, SLC35F5, SLC39A13, SLC40A1, SLC44A3, SLC44A5, SLC46A1, SLC4A3, SLC5A1, SLC60A1, SLC6A3, SLC6A6, SLC7A5, SLC7A6, SLC9A1, SLC9A8, SLC9A9, SLIT1, SLITRK1, SLITRK6, SLTM, SMAD3, SMAD5, SMAP1, SMARCA2, SMCO1, SMG6, SMG7, SMG8, SMIM14, SMNDC1, SMOC1, SMPD3, SMUG1, SNAPC4, SNCA, SNRPD1, SNX19, SNX2, SNX22, SNX29, SNX7, SOCS1, SOCS4, SOD1, SOFU1, SORBS1, SORCS1, SORCS2, SORCS3, SORL1, SOX14, SOX2, SP110, SPACA1, SPARC, SPATA18, SPECC1, SPEN, SPIN4, SPMIP10, SPMIP3, SPMIP9, SPNS3, SPOCK1, SPR, SPRED2, SPTSSA, SRA1, SRC, SRGN, SRRD, SRSF1, SRSF3, SRSF8, SSBP2, SSH1, SSR1, SSU72, ST6GAL1, ST6GALNAC2, ST6GALNAC5, STARD4, STARD9, STAT1, STAT6, STC2, STEAP3, STIM2, STING1, STK10, STK17A, STOML3, STRA8, STX16, STX18, STXBP5, SUGCT, SULF2, SULT1C4, SUN5, SURF6, SUSD1, SUSD6, SYF2, SYK, SYNE2, SYNGR3, SYNJ2, SYNRG, SYPL1, SYT1, SYT8, SYTL1, SYTL2, SZRD1, TAB2, TAB3, TACO1, TAF1B, TAFA2, TAFA5, TANC2, TANGO6, TANK, TAOK1, TARS3, TAS1R1, TATDN3, TBC1D1, TBC1D19, TBC1D22A, TBC1D22B, TBC1D31, TBC1D4, TBC1D8, TBCA, TBCE, TBK1, TBL1XR1, TBL3, TBX18, TBX5, TCAIM, TCF20, TCF23, TCF3, TCF4, TCF7, TCF7L2, TCP11L1, TDRD7, TEFM, TENM4, TENT4A, TENT5A, TERB2, TERF2IP, TEX10, TEX13B, TEX14, TEX261, TEX44, TEX9, TFEB, TFEC, TFRC, TGFA, TGFB2, TGFBI, TGFBR2, TGFBRAP1, TGM5, TGS1, THADA, THBS2, THEM6, THEMIS2, THNSL1, THNSL2, THRB, THSD7B, TIAL1, TIFA, TIFAB, TIGAR, TIMM21, TIPE1, TIPIN, TKT, TLE4, TLK1, TLL2, TLR3, TLR4, TM7SF3, TMA16, TMBIM1, TMC3, TMC7, TMCC3, TMED10, TMED2, TMEM109, TMEM121, TMEM131, TMEM131L, TMEM132A, TMEM154, TMEM163, TMEM167B, TMEM168, TMEM170A, TMEM174, TMEM182, TMEM183A, TMEM185B, TMEM217, TMEM222, TMEM229A, TMEM229B, TMEM237, TMEM250, TMEM260, TMEM266, TMEM270, TMEM38B, TMEM41A, TMEM45A, TMEM45B, TMEM47, TMEM69, TMOD3, TMPO, TMPRSS4, TMSB10, TMT1A, TMTC4, TNFAIP2, TNFAIP3, TNFAIP8, TNFRSF10A, TNFRSF10B, TNFRSF10C, TNFRSF10D, TNFRSF14, TNFRSF17, TNFRSF1A, TNFRSF1B, TNFRSF8, TNFSF10, TNFSF14, TNFSF4, TNFSF8, TNIP2, TNIP3, TNNI1, TNPO3, TNS3, TOB1, TONSL, TOP1, TOP3B, TOR1AIP1, TOX2, TP53I3, TP53INP1, TP73, TPCN2, TPD52, TPK1, TPO, TRAF3, TRAF4, TRAK1, TRAPPC3, TRAPPC9, TRDMT1, TREML2, TRERF1, TREX2, TRIAP1, TRIM22, TRIM24, TRIM33, TRIM36, TRIM38, TRIM55, TRIM67, TRIM71, TRIM9, TRIOBP, TRIP11, TRIP4, TRIQK, TRPC6, TRPC7, TRPM1, TRPV2, TRRAP, TSC22D2, TSEN15, TSGA10, TSKU, TSLIG3B, TSLIG3C, TSN, TSPAN14, TSPAN9, TTC28, TTC32, TTC7B, TUBA1B, TUBB6, TVP23A, TWSG1, TXN2, TXNL1, U2SURP, UBALD1, UBAP2, UBC, UBE2F, UBE2G2, UBE4B, UBIAD1, UBP1, UBR3, UBTD1, UCHL3, UGT2B7, UNC13A, UNC45B, UNC5B, UNCX, UNK, UNKL, UQCC6, UQCRHL, USP3, USP30, USP31, USP34, USP4, USP49, USP9X, USPL1, UST, UTRN, VAMP4, VANGL2, VASH1, VAV2, VCF1, VCX, VEGFA, VEZF1, VIM, VIT, VMP1, VOPP1, VPS13D, VPS36, VPS52, VPS8, VRK1, VTI1A, VWA8, VWC2, VWCE, WASF1, WASF2, WBP4, WDFY2, WDFY4, WDR1, WDR20, WDR36, WDR4, WDR43, WDR91, WDSUB1, WEE1, WFIKKN2, WFS1, WHRN, WIZ, WNK1, WNT10A, WNT3, WNT7A, WRN, WSB1, WSCD1, WTAP, WWOX, XKR4, XPC, XPNPEP1, XRN1, XXYLT1, YBX3, YJU2B, YTHDC2, ZBED5, ZBTB10, ZBTB20, ZBTB25, ZBTB5, ZBTB7A, ZBTB8B, ZC3H12A, ZC3H12C, ZC3H12D, ZC3H15, ZC3H6, ZC3H7A, ZC3HAV1, ZCCHC2, ZCCHC3, ZCWPW2, ZDHHC1, ZDHHC11, ZDHHC14, ZFHX3, ZFP64, ZFYVE16, ZKSCAN2, ZMAT3, ZMIZ1, ZMIZ2, ZMYND8, ZNF143, ZNF165, ZNF2, ZNF25, ZNF251, ZNF276, ZNF280D, ZNF319, ZNF337, ZNF33A, ZNF341, ZNF365, ZNF366, ZNF37A, ZNF398, ZNF423, ZNF440, ZNF487, ZNF488, ZNF517, ZNF518B, ZNF521, ZNF524, ZNF532, ZNF554, ZNF561, ZNF581, ZNF608, ZNF644, ZNF664, ZNF706, ZNF746, ZNF76, ZNF770, ZNF777, ZNF783, ZNF804A, ZNF81, ZNF827, ZNF837, ZNF839, ZNHIT3, ZNRF1, ZNRF2, ZNRF3, ZPLD1, ZSCAN10
